Source: Rummagene, which extracts columns of genes from supplementary tables. Genes are given as human symbols even where the study used another organism, and not in the table's order.

Genes (18): DAXX DMAP1 EZH2 IRF9 KDM1A MAFG MBD3 MECP2 MYC PCNA PRAM1 PRC1 SETDB1 SPI1 STAT3 UHRF1 USP7 ZNF304
Column: zcab045.pdf-1-Interacting_partner_s

Paper: PMC8634572
